Source: Rummagene, which extracts columns of genes from supplementary tables. Genes are given as human symbols even where the study used another organism, and not in the table's order.

Genes (7): PIK3CA, PTEN, FGFR2, CTNNB1, FBXW7, RET, CDH1
Column: pmed.1002206.s016.xlsx-Sheet1-Unnamed_1
Caption: have 126 unique somatic mutations in either the lavage cellular DNA or cfDNA (S3, **S4**)  All patients with somatic mutations identified by NGS of lavage fluid using the targeted 56-gene panel."^," patients diagnosed with cancer by histopathology. "-," did not pass QC metrics.(XLSX)  Click here for additional data file

Genes (10): TP53, PTEN, ATM, CTNNB1, APC, PIK3CA, KRAS, FBXW7, RB1, ARID1A
Column: pmed.1002206.s014.xlsx-Sheet1-Gene
Caption: or Sanger sequencing, for those variants with allele fractions ≥10%. Custom TaqMan Assays (see **S2 Table**)  Taqman SNP assays used for validation of mutations identified by next generation sequencing.(XLSX)  Click here for additional data file

Genes (7): APC, ATM, KRAS, CTNNB1, PIK3CA, ARID1A, TP53
Column: pmed.1002206.s021.xlsx-control_variant_calls-Unnamed_1
Caption: identified at the appropriate allele fractions, no artifactual variants were identified across all replicates (**S9 Table**)  (A) All concordant variants identified by both GATK and LoFreq in the control sheared DNA sample replicates. All the variants identified, in both HD701 and NA12878, represent previously known and validated mutations from these genomic DNA sources. Note that in HD-701 replicate 1, the known ATM variant (chr11:108138045 C>T) detected in replicate 2 was only reported by LoFreq (allele fraction 6%, coverage 12,350, strand balance 0.059) and not by GATK and therefore variant not called. (B) Summary metrics for sequencing of the control sheared DNA sample replicates.(XLSX)  Click here for additional data file

Genes (9): RB1, CTNNB1, FGFR2, KRAS, ARID1A, PIK3CA, TP53, PTEN, FBXW7
Column: pmed.1002206.s018.xlsx-Sheet1-Unnamed_1
Caption: orthogonal, independent technologies. In total, 58 cellular DNA and/or cfDNA samples were thereby analyzed (**S6 Table**)  List of mutations validated by ddPCR or Sanger sequencing."^," patients with cancer as diagnosed by histopathology. "-," did not pass QC metrics. "NT," not tested.(XLSX)  Click here for additional data file

Genes (9): PTEN, FGFR2, ATM, PIK3R1, TP53, RB1, PIK3CA, APC, ARID1A
Column: pmed.1002206.s019.xlsx-Sheet1_2-Unnamed_3
Caption: in both the cell pellets and cfDNA isolated from their lavage fluid (S4 and **S7**)  Comparison of paired tumor and lavage mutations from four cancer cases.(XLSX)  Click here for additional data file

Genes (6): PIK3CA, ARID1A, TP53, ATM, APC, RB1
Column: pmed.1002206.s020.xlsx-Sheet1-Unnamed_1
Caption: selected the eight mutations that were present in both cfDNA and cell pellet DNA (**S8 Table**)  List of selected PT468 mutations validated by digital droplet PCR or Sanger sequencing.(XLSX)  Click here for additional data file

Genes (12): PTEN, RB1, KRAS, FBXW7, FGFR2, APC, ATM, TP53, PIK3CA, ARID1A, CTNNB1, PIK3R1
Column: pmed.1002206.s017.xlsx-Sheet1-Unnamed_1; pmed.1002206.s013.xlsx-Sheet1-Gene_Name
Caption: unique somatic mutations in either the lavage cellular DNA or cfDNA (S3, S4 and **S5**)  All patients with somatic mutations identified by NGS of lavage fluid using the targeted 12-gene panel."^," patients diagnosed with cancer by histopathology. "-," did not pass QC metrics. "NT," not tested.(XLSX)  Click here for additional data file

Genes (10): RB1, KRAS, PIK3R1, FGFR2, FBXW7, ARID1A, PIK3CA, TP53, PTEN, CTNNB1
Column: pmed.1002206.s015.xlsx-driver-Gene
Caption: to have 126 unique somatic mutations in either the lavage cellular DNA or cfDNA (**S3**)  All lavage-identified cancer driver (3A), potential driver (3B), and passenger mutations (3C).(XLSX)  Click here for additional data file

Genes (7): KRAS, TP53, ATM, PIK3CA, PTEN, ARID1A, FBXW7
Column: pmed.1002206.s015.xlsx-potential_drivers-Gene

Genes (10): FGFR2, APC, PIK3R1, CTNNB1, FBXW7, ATM, PIK3CA, RB1, PTEN, TP53
Column: pmed.1002206.s015.xlsx-passengers-Gene

Paper: PMC5189938
